Source: Rummagene, which extracts columns of genes from supplementary tables. Genes are given as human symbols even where the study used another organism, and not in the table's order.

Genes (5): AKR1D1 FBP1 GYS1 PC PCK2
Column: JOE-19-0473.nxml--Gene
Caption: PEPCK, PC and FBP1 mRNA levels, following AKR1D1 knockdown. The data are summarised in **Table 2**  mRNA expression analysis of gluconeogenic and glycogen synthesis genes in Huh7 cells, following AKR1D1 knockdownAKR1D1PEPCKPCFBP1GYS1

Paper: PMC7182088
